Paper: PMC6721781
Gene lists read by software from the paper's tables and supplementary files (Rummagene). Names were converted to human gene symbols, whatever the organism studied; row order is not kept.

Column: ijms-20-03946.nxml--Peptide_Protein
Caption: more direct assessment of the physiological function of Npr1 in intact animals in vivo (**Table 1**)  The gene-knockout disease-specific phenotypes of mice with gene-disruption of natriuretic peptides and their cognate receptorsNomenclatureANPBNPCNPNPRANPRBNPRC
Genes (6): NPR1, NPR3, NPR2, CNP, NPPA, NPPB
